Paper: PMC12066997
Source: Rummagene, which extracts columns of genes from supplementary tables. Genes are given as human symbols even where the study used another organism, and not in the table's order.

Column: SC-016-D5SC01808K-s001.pdf-2-Na2
Genes (8): C4A, C2, C5, SUPT20H, PLAC8, C9, BBS9, NR4A1
